Paper: PMC2823691
Source: Rummagene, which extracts columns of genes from supplementary tables. Genes are given as human symbols even where the study used another organism, and not in the table's order.

Column: 1471-2164-11-5-S5.XLSX-Sheet1-Gene_Symbol
Caption: an overall increased expression in the tumors compared to the CELLs (average fold change -**5**)  Additional file 5List of Alternative Splice Events. A strict method of detecting AS was developed, which was designed to decrease the false positive rate, although it may also have eliminated some possible AS events. We also limited our analysis to a comparison between the tumors and isolated epithelial cells (CELLs). The exon-specific probesets required p values for alternative splicing of <0.0001, the p value for whole transcript expression was >0.9 and the fold change cut off for whole transcript expression had to be <2.5 and >-2.5. In this way we eliminated whole transcript expression while detecting exon-specific changes and defined 497 genes showing alternative splicing  Click here for file
Genes (476): AARS1 ABCB7 ABCB8 ABCF2 ABHD17B ACADL ACLY ACOX3 ADGRL1 AGBL2 AGTPBP1 AKNA ALDH16A1 ALG13 ALK ALKBH5 ALOX5AP AMD1 AMMECR1 ANKRD13B ANKS6 ANTKMT AP1M2 AP4M1 AP5M1 APOL3 ARHGAP32 ARHGAP6 ARHGEF7 ARID5A ARPC3 ARSG ASB3 ASXL1 ATG7 ATP13A3 ATP1A1 ATP7B ATP9B ATRNL1 B4GALNT2 BAZ2A BCAS1 BCORL1 BIRC3 BMPR2 BRCA2 BTBD10 CA1 CA12 CAMK1 CASP1 CCDC93 CCND2 CCR4 CCR7 CD22 CD6 CD93 CDCA3 CDCA8 CDR2L CERK CHM CHMP7 CHRNA3 CHST14 CHTF18 CMTM6 COG1 COL12A1 COL24A1 CPSF1 CREB3L4 CRY1 CSF3 CSNK1A1 CSRNP1 CSRP3 CST3 CUL2 CUX1 CX3CL1 CYB561A3 CYFIP1 CYP20A1 CYP7B1 CYTH4 DAGLB DALRD3 DAPK3 DCP1A DCTN2 DCUN1D1 DDX17 DDX49 DECR2 DEGS2 DGAT2 DHX8 DIAPH2 DICER1 DISC1 DMKN DMPK DMRT2 DNAJC18 DNAJC3 DOCK11 DOP1A DPH2 DPYD DYNC1LI1 EFNA2 EFTUD2 EIF4G2 EIF5 EMILIN1 ERAP1 ERCC5 ERF ESM1 ESRP2 EVI2B EVL EYA1 F2 FAF2 FAM110B FBXO11 FCHSD2 FCRL6 FDFT1 FHIP2A FHOD1 FLOT1 FMC1 FOXA2 FRMD5 FTSJ3 FUZ G3BP2 GALNT1 GAR1 GAS1 GCFC2 GEM GMDS GNG4 GNPAT GOPC GOSR1 GREM2 GTPBP10 GUCD1 H2AC4 H3C4 HCFC1R1 HCK HDAC7 HDHD5 HEXB HFE HINFP HNRNPDL HOMER3 HROB HSCB HSPA1A IBSP IDH3G IFFO1 IKBKE IL15RA IL16 IL17C INS INTS1 IPO8 IRF3 IRF4 ITGA7 ITGAM ITGB7 JRK KATNB1 KCTD17 KIF21A KIF26A KLHL18 KLK11 KRTAP10-7 L3HYPDH LAP3 LIMD1 LIPE LLGL1 LMBRD1 LNPK LRP8 LRSAM1 LUZP4 MACROD1 MACROH2A2 MANBA MAP2K6 MAP3K6 MAP3K7 MAPK1 MARF1 MAT1A MBD3 MBOAT7 MCFD2 MCMBP MCMDC2 MCTP1 MDFIC ME2 MEGF8 MEX3D MID1IP1 MITF MKS1 MOB3B MORN1 MRPL11 MRPL12 MRPS24 MTA3 MX2 MYBL2 MYH13 NAA25 NACC2 NALCN NCAPG NCKAP5L NCR3 NCSTN NDUFA3 NES NFASC NFATC1 NFATC4 NFKB1 NFX1 NHS NINJ1 NOC4L NPLOC4 NPRL2 NPTN NR1D1 NR2C2 NRF1 NRP1 NUDT22 OCIAD1 OLFML2A ORAI2 ORC2 OS9 OSBPL3 OSBPL9 OTUB1 P2RX4 P2RX7 PAF1 PAFAH1B2 PATZ1 PCDH12 PCOLCE2 PCSK9 PDAP1 PDE10A PELI2 PEX10 PEX16 PHF12 PHLDA3 PIEZO2 PIK3CG PIP5K1A PIP5K1C PLEKHG2 PNKD POMT1 POU4F1 PPAT PPFIA2 PPIG PPIP5K2 PPP1R17 PPP1R1C PPP1R3D PPP2R5E PRCC PRELP PREP PRIM2 PRMT2IP PRP4K PRPF3 PRPF39 PRPF40B PSD3 PSMB7 PSMC5 PSMD1 PSME3 PTOV1 PTPRS PYCARD RAB1B RABGAP1 RAC3 RANBP2 RAVER1 RBBP6 RBM15 RBMS1 RC3H2 RCSD1 RDH11 REEP6 RFXAP RHOBTB2 RHOT2 RNF166 RNF167 RNF20 ROCK2 ROGDI RPN2 RTL10 S1PR3 SAPCD2 SBSPON SC5D SCP2 SCUBE2 SCYL1 SDC3 SDR39U1 SEC24B SEC31B SEH1L SELENOW SEMA6B SENP6 SERPING1 SESN3 SETD2 SEZ6L2 SFMBT1 SHARPIN SIGLEC1 SKAP2 SLAMF7 SLC10A3 SLC12A2 SLC1A4 SLC22A17 SLC24A1 SLC25A17 SLC25A26 SLC35A2 SLC35B2 SLC38A2 SLC39A14 SLC43A2 SLC43A3 SLC9D1 SLK SMC5 SMG8 SNRNP48 SNRPA SORCS3 SORT1 SOX5 SPATA1 SPIN3 SPRYD7 SPTBN2 SREBF1 SREK1 SRGN ST3GAL1 STAT2 STAT3 STK38 STMN1 STRA6 STRIP1 SULT2B1 SUPT5H TAB1 TAF8 TALDO1 TCHP TCOF1 TECPR2 TELO2 TGM2 TLE2 TMEM127 TMEM222 TMEM38A TMEM87B TMOD2 TMT1A TMUB1 TNFRSF14 TNS2 TNS3 TOB1 TOMM40L TOR1AIP1 TPBG TPD52L2 TRIM14 TRIM29 TRIM4 TRIM45 TRIM47 TRMT5 TRNAU1AP TSHZ2 TSPAN33 TSPAN6 TSR1 TSR3 TSTD2 TUBE1 TUBGCP6 TULP3 TUT7 TWF2 UBA6 UBAC1 UBD UBE2E1 UBXN11 UBXN6 USF2 USO1 USP6NL VPS36 VWA5A WARS2 WDFY1 WHR1 WNT5A ZC3H14 ZC3H6 ZC3H7A ZDHHC5 ZER1 ZFP91 ZFYVE27 ZMAT3 ZMYM1 ZMYM4 ZMYM6 ZNF185 ZNF236 ZNF266 ZNF385A ZNF44 ZNF510 ZNF581 ZNF662 ZNRF1 ZSCAN18

Column: 1471-2164-11-5.nxml--Gene_Symbol
Caption: number of genes that displayed convincing alterative splicing in genes with known AS. Table **2**  Alternatively spliced genes in a comparison of tumors and isolated epithelial cellsAPOL3ABCF2DLGAP2DMKNFGFR1IDH3GMTCP1MITFNFATC1NINOSBPL6PDE4DPFKLPHF12PRKCSHPYCARDREREROBO1RUNX1SLC35A2ST7LTBRG4UBXD5ZMAT3
Genes (24): ABCF2 APOL3 DLGAP2 DMKN FASTKD4 FGFR1 IDH3G MITF MTCP1 NFATC1 NIN OSBPL6 PDE4D PFKL PHF12 PRKCSH PYCARD RERE ROBO1 RUNX1 SLC35A2 ST7L UBXN11 ZMAT3
